Paper: PMC7142843
Gene lists read by software from the paper's tables and supplementary files (Rummagene). Names were converted to human gene symbols, whatever the organism studied; row order is not kept.

Column: cbm-17-009.nxml--Name
Caption: **Table 1**  Roles of “writers”, “erasers”, and “readers” of m6A and 6mA in different tumorsMETTLMETTL14FTOALKBH5YTHDF2YTHDF1IGFBP1METTL3N6AMT1ALKBH1
Genes (9): ALKBH1, ALKBH5, FTO, HEMK2, IGFBP1, METTL14, METTL3, YTHDF1, YTHDF2
